Paper: PMC6441842 (part 3 of 3)
Gene lists read by software from the paper's tables and supplementary files (Rummagene). Names were converted to human gene symbols, whatever the organism studied; row order is not kept.

Column: NIHMS1523310-supplement-4.xlsx-Sheet1-Unnamed_57; NIHMS1523310-supplement-4.xlsx-Sheet1-Unnamed_58
Caption: used to define the set of SP genes associated with each tissue (STAR Methods; **Table S4**)
Genes (45): ADAMTS1, ADAMTS16, AMHR2, ANGPTL5, ART5, ASIP, BAMBI, C4BPB, CCBE1, CCL26, CCN5, CD22, CDH11, CLSTN2, CPZ, ENPP6, EPCIP, EPHA6, FGF10, FKBP7, FLRT2, HS3ST1, IGFBP5, IGSF10, INHA, LAMP5, LHCGR, LRRC17, NDP, NGF, NTF3, NXPH2, PCDH11X, PDGFD, PROK1, PRSS35, SCUBE1, SIGLEC11, TRABD2A, TYRO3, VIT, VLDLR, VWC2, VWCE, WFIKKN2

Column: NIHMS1523310-supplement-4.xlsx-Sheet1-Unnamed_60; NIHMS1523310-supplement-4.xlsx-Sheet1-Unnamed_61
Caption: used to define the set of SP genes associated with each tissue (STAR Methods; **Table S4**)
Genes (49): AMY2A, AMY2B, CEL, CELA1, CELA2A, CELA2B, CELA3A, CELA3B, CFC1, CLPS, COCH, CPA1, CPA2, CPB1, CTRB1, CTRB2, CTRC, CUZD1, ERP27, GCG, GP2, GPHA2, IAPP, IL22RA1, INS, KIRREL2, KLK1, LEFTY1, LHB, MATN4, NPHS1, PDIA2, PLA2G1B, PM20D1, PNLIP, PNLIPRP1, PPY, PRSS1, PRSS2, PRSS3, REG1A, SCTR, SERPINI2, SFRP5, SLC39A5, SPINK1, SYCN, TMED6, TMEM52

Column: NIHMS1523310-supplement-4.xlsx-Sheet1-Unnamed_63
Caption: used to define the set of SP genes associated with each tissue (STAR Methods; **Table S4**)
Genes (87): ACTR3C, ADAM23, ADAMTS3, ADGRL3, ALCAM, ANOS1, ARSK, ARTN, CALCA, CASR, CD109, CD226, CD4, CDH1, CDH2, CDH23, CHGA, CHRNA4, CNTN4, COL26A1, COL8A1, COL9A2, COLQ, DSG2, EMILIN2, EPHA1, EPHA7, EPOR, ERVFRD-1, ERVMER34-1, GCGR, GLB1L2, GLRB, GREM2, GRIK5, GRM7, HPSE, IGDCC3, IL1RAPL2, ILDR1, KL, LGI2, LMTK3, LRFN5, LRP2, LRRN2, MELTF, NCR3LG1, NTNG2, OGN, P3H3, PCDH11X, PCDHA11, PCDHA13, PCDHAC1, PCDHAC2, PCDHB11, PCDHB16, PCDHB6, PCDHGB5, PCYOX1L, PDGFC, PLA1A, PLAT, PLXNA1, PPY, PRRT3, PSG4, PTN, PTPRD, PTPRG, RET, ROR1, ROR2, SCG5, SELE, SEZ6L2, SPOCK3, SSC4D, TMEM178B, TSPEAR, UPK3A, VLDLR, VMO1, WNT3, WNT8B, WNT9B

Column: NIHMS1523310-supplement-4.xlsx-Sheet1-Unnamed_64
Caption: used to define the set of SP genes associated with each tissue (STAR Methods; **Table S4**)
Genes (88): ACTR3C, ADAM23, ADAMTS3, ADGRL3, ALCAM, ANOS1, ARSK, ARTN, CALCA, CASR, CD109, CD226, CD4, CDH1, CDH2, CDH23, CHGA, CHRNA4, CNTN4, COL26A1, COL8A1, COL9A2, COLQ, DSG2, EMILIN2, EPHA1, EPHA7, EPOR, ERVFRD-1, ERVMER34-1, GCGR, GLB1L2, GLRB, GREM2, GRIK5, GRM7, HPSE, IGDCC3, IL1RAPL2, ILDR1, KL, LGI2, LMTK3, LRFN5, LRP2, LRRN2, MELTF, NCR3LG1, NTNG2, OGN, P3H3, PCDH11X, PCDHA11, PCDHA13, PCDHAC1, PCDHAC2, PCDHB11, PCDHB16, PCDHB6, PCDHGB5, PCYOX1L, PDGFC, PLA1A, PLAT, PLXNA1, PPY, PRRT3, PRSS50, PSG4, PTN, PTPRD, PTPRG, RET, ROR1, ROR2, SCG5, SELE, SEZ6L2, SPOCK3, SSC4D, TMEM178B, TSPEAR, UPK3A, VLDLR, VMO1, WNT3, WNT8B, WNT9B

Column: NIHMS1523310-supplement-4.xlsx-Sheet1-Unnamed_66; NIHMS1523310-supplement-4.xlsx-Sheet1-Unnamed_67
Caption: used to define the set of SP genes associated with each tissue (STAR Methods; **Table S4**)
Genes (139): ACVRL1, ADAM12, ADAMTS14, ADAMTS15, ADAMTS18, ADAMTS19, ADAMTS5, ADAMTS6, ADAMTS9, ADAMTSL4, ADGRD1, ADGRG6, ALPP, ANGPTL1, AOC1, APLN, AREG, BMP1, BMP5, BMP6, C1QTNF6, CADM3, CD28, CD300LG, CDH5, CETP, CGA, CGB5, CGB8, CNTN5, COL11A1, COL15A1, COL21A1, COL4A1, COL4A2, COL5A3, COLEC10, CRH, CRLF1, CSF2RA, CSF3R, CTHRC1, CYTL1, DIPK2B, DKK1, DLK1, DLL4, EBI3, EDNRB, EGFL6, EGFLAM, EGFR, EPYC, ERVFRD-1, ERVMER34-1, ERVV-1, ERVW-1, F5, FBN1, FBN2, FCGR2A, FCGR2B, FLT1, FN1, GDF15, GDF6, GH1, GPC3, HGF, HLA-G, HTRA4, IGDCC3, IGF2, IGFBP1, IGFBP3, IL12RB2, IL1RAP, IL2RB, IL33R, ISM2, JAM2, KDR, KISS1, LAMA2, LAMB1, LAMC1, LAMC3, LGR5, LIPG, LYPD6, LYVE1, MATN3, MMP11, NDNF, NID2, NOG, NOTUM, P3H1, PAPPA, PAPPA2, PCDH10, PCDH12, PCOLCE2, PDGFB, PDPN, PGF, PLAC1, PODNL1, PRLR, PROK1, PSG4, PSG5, PSG9, REN, RSPO2, SEMA6D, SERPINB2, SERPINE1, SERPINE2, SIGLEC6, SMIM43, SPP1, SPX, STS, SVEP1, TAC3, TEK, TFPI2, TIE1, TIMP3, TINAGL1, TLL1, VCAN, VSTM5, WFDC1, WNT2, WNT3A, WNT6, WNT7A

Column: NIHMS1523310-supplement-4.xlsx-Sheet1-Unnamed_69; NIHMS1523310-supplement-4.xlsx-Sheet1-Unnamed_70
Caption: used to define the set of SP genes associated with each tissue (STAR Methods; **Table S4**)
Genes (52): ACP3, APELA, AZGP1, BMPR1B, CCK, CD177, CDH10, CDH26, CDH7, CEACAM20, CFC1, CHRNA1, CHRNA2, CLUL1, CNTNAP2, COCH, COL9A1, CPA6, CPAMD8, CRISPLD1, DLK2, EPHA3, GABRG3, GDF15, GLB1L2, ITGA8, KLK2, KLK3, KLK4, LMAN1L, LRRC26, MSMB, NLGN4Y, NPPC, NPY, NTNG2, NXPH4, PCDH10, PI15, PSCA, QRFP, RLN1, SBSPON, SELE, SPON2, TGFB2, TMEFF2, TXNDC16, UNC5D, UPK3A, VSTM2A, WNT5B

Column: NIHMS1523310-supplement-4.xlsx-Sheet1-Unnamed_72; NIHMS1523310-supplement-4.xlsx-Sheet1-Unnamed_73
Caption: used to define the set of SP genes associated with each tissue (STAR Methods; **Table S4**)
Genes (65): ADAMDEC1, AGR2, BTNL3, BTNL8, CA4, CCL15, CCL24, CD177, CD1B, CDH17, CDHR1, CDHR5, CEACAM1, CEACAM5, CEACAM6, CEACAM7, CES3, CLCA1, CLCA4, CPA6, DHRS11, DHRS9, EPCAM, ERN2, FAM3D, FXYD3, GCG, GLRA2, GPA33, GPR15LG, GUCA2A, GUCY2C, HAVCR1, HEPACAM2, HHLA2, IHH, IL22RA1, INSL5, ITLN1, LEFTY1, LIPH, LRRC19, LYPD8, MEP1A, MUC12, MUC13, NXPE1, NXPE4, OLFM4, PLA2G10, PLA2G2A, PTPRO, PYY, REG4, RETNLB, SEMA4G, SLC39A5, SPINK4, TFF3, TMIGD1, TPSG1, TRABD2A, UGT1A8, VIP, ZG16

Column: NIHMS1523310-supplement-4.xlsx-Sheet1-Unnamed_75; NIHMS1523310-supplement-4.xlsx-Sheet1-Unnamed_76
Caption: used to define the set of SP genes associated with each tissue (STAR Methods; **Table S4**)
Genes (38): APCDD1L, AZGP1, BPIFA2, BPIFB2, C5orf46, C6orf58, CCL28, COL9A3, CRISP3, CST1, CST2, CST4, CST5, DNASE2B, FDCSP, GDF5, KLK1, KLK15, LPO, LRRC26, LRRTM1, MELTF, MUC7, NXPE4, ODAM, OPRPN, PIP, PRB3, PRH1, PRR4, SCGB3A1, SMR3A, STATH, TAS1R3, TCN1, TMEM213, VSIG10L, ZG16B

Column: NIHMS1523310-supplement-4.xlsx-Sheet1-Unnamed_78; NIHMS1523310-supplement-4.xlsx-Sheet1-Unnamed_79
Caption: used to define the set of SP genes associated with each tissue (STAR Methods; **Table S4**)
Genes (33): ACAN, ANGPT1, ANGPTL7, CA14, CBLN2, CDH8, CHRDL1, COCH, CPAMD8, CRHR2, CRTAC1, ECRG4, EDNRA, FAT3, FIBIN, GDF7, KCP, LCN15, LY6G6D, MUC6, NLGN4Y, PCDH10, PIP, PLA1A, PTGS2, SEMG1, SEMG2, TMEM158, UNC5B, VIPR2, VWA1, WFDC1, WNT9B

Column: NIHMS1523310-supplement-4.xlsx-Sheet1-Unnamed_81; NIHMS1523310-supplement-4.xlsx-Sheet1-Unnamed_82
Caption: used to define the set of SP genes associated with each tissue (STAR Methods; **Table S4**)
Genes (29): ACHE, ART3, C1QTNF9, CASQ1, CDH15, CHRNA1, CHRNA10, CHRND, CHRNG, DHRS7C, FNDC5, HJV, HRC, IL17D, LINGO4, LRRC38, LRRC3B, MSTN, NKAIN1, PEBP4, SCN1B, SEMA6C, SGCA, SHISA4, SLC8A3, SRL, TMEM182, TMEM52, UPK3A

Column: NIHMS1523310-supplement-4.xlsx-Sheet1-Unnamed_84; NIHMS1523310-supplement-4.xlsx-Sheet1-Unnamed_85
Caption: used to define the set of SP genes associated with each tissue (STAR Methods; **Table S4**)
Genes (129): AADACL2, ACP4, ACP7, ADGRF4, APCDD1, ARSF, ASIP, BPIFC, C1QTNF9B, C5orf46, CA12, CCER2, CCN6, CD1A, CD1B, CD1E, CDH22, CDH3, CDHR1, CDSN, CES4A, CGB7, CLCA2, COL6A5, COL7A1, CPA4, CST6, CTSV, CXCL14, CYP2W1, DCT, DLK2, DMKN, DNASE1L2, DSC1, DSC3, DSG1, DUOX1, EFNA3, ENDOU, EPHB3, EPHB6, FAT2, FGF22, FGFR3, GPC1, GPC2, HLA-DQB2, IGFL2, IGFL3, IGFL4, IGSF9, IL20RA, IL20RB, IL22RA1, IL34, IL36R, IMPG1, JAG2, KLK10, KLK11, KLK14, KLK5, KLK7, KLK8, KREMEN2, KRTDAP, LAMA5, LAMB4, LGI3, LIPK, LIPM, LIPN, LRIT2, LRP4, LY6D, LY6G6C, LYPD3, LYPD5, LYPD6B, MATN4, MEGF6, MMP27, MST1R, NECTIN1, NECTIN4, NMU, NTF4, NXPH4, OLFM2, PGLYRP3, PGLYRP4, PLA2G2F, PLA2G3, PLB1, PMEL, PNLIPRP3, PROM2, PRSS53, PSAPL1, PSORS1C2, PTGS1, RAET1E, RNASE7, SBSN, SDC1, SERPINA12, SERPINB2, SERPINE3, SLURP1, SPINK5, TAC4, TMEM154, TNFRSF18, TNFRSF19, TNFRSF25, TNS4, TYRP1, UCN2, UGT3A2, VSIG8, WFDC12, WFDC5, WNT10A, WNT16, WNT3, WNT4, WNT7B, XG

Column: NIHMS1523310-supplement-4.xlsx-Sheet1-Unnamed_87; NIHMS1523310-supplement-4.xlsx-Sheet1-Unnamed_88
Caption: used to define the set of SP genes associated with each tissue (STAR Methods; **Table S4**)
Genes (99): ACE, ACE2, ADAMDEC1, ADGRG7, AGR3, ALPI, AMN, AOC1, APOA1, APOA4, APOB, BRINP3, BTNL3, BTNL8, C1QTNF12, C8G, CCL11, CCL15, CCL24, CCL25, CDH17, CDHR2, CDHR5, CEACAM18, CEACAM20, CHRNA7, CLCA1, CPO, CUBN, DEFA5, DEFA6, DHRS11, DMBT1, DNASE1, DPEP1, EDN2, EDN3, EFNA2, ENPP7, EPCAM, ERN2, FAM3B, GCG, GPA33, GUCA2A, GUCA2B, GUCY2C, HEPACAM2, HHLA2, IHH, IL22RA1, ITLN1, ITLN2, LCN15, LRRC19, MALRD1, MEP1A, MEP1B, MTTP, MUC13, MUC17, MUC3A, NPC1L1, NTS, OLFM4, OXT, PLA2G12B, PLA2G2A, PLB1, PRAP1, PTPRH, PYY, R3HDML, REG1A, REG1B, REG3A, REG4, SCT, SECTM1, SFRP5, SLC39A4, SLC39A5, SMIM24, SOWAHA, SPINK4, TMEM132E, TMEM92, TMIGD1, TPSG1, TREH, UCN3, UGT1A1, UGT1A10, UGT2A3, UGT2B17, VIP, VNN1, XPNPEP2, ZG16

Column: NIHMS1523310-supplement-4.xlsx-Sheet1-Unnamed_90; NIHMS1523310-supplement-4.xlsx-Sheet1-Unnamed_91
Caption: used to define the set of SP genes associated with each tissue (STAR Methods; **Table S4**)
Genes (33): ADAMTS19, ASPN, CCL23, CHRDL2, CILP, CNTNAP1, COL3A1, COL6A3, CPXM2, GAL, GREM1, IL20, ITGA11, LEFTY2, LILRA6, LINGO2, LOXL2, METTL24, MOXD1, NRXN3, P4HA3, PCDH20, PI15, PXDN, RGMA, ROBO3, RSPO3, SHISAL1, SULF1, THBS4, THY1, TNC, VIP

Column: NIHMS1523310-supplement-4.xlsx-Sheet1-Unnamed_93
Caption: used to define the set of SP genes associated with each tissue (STAR Methods; **Table S4**)
Genes (125): ADAM8, ADGRE1, ADGRE2, ADGRE3, AOAH, ART4, BTLA, CCL14, CCL4, CCL5, CCR7, CD160, CD163L1, CD19, CD1C, CD200R1, CD22, CD244, CD247, CD300A, CD300LF, CD33, CD48, CD5L, CD7, CD79A, CD79B, CD8A, CDH4, CEACAM4, CETP, CFP, CHODL, CLEC3B, CR1, CR2, CRHBP, CRIPTO, CTSW, CXCL1, CXCL13, CXCL6, DNASE1L3, DPEP2, EPHA8, EVI2B, FCGR3B, FCMR, FCRL1, FCRL2, FCRL3, FCRL5, FCRL6, FCRLA, FLT3, FRZB, FZD8, GDF3, GNLY, GRIN3B, GZMH, GZMM, HLA-DOA, HLA-DOB, HYAL1, IGSF21, IGSF6, IL10RA, IL18BP, IL24, IL2RB, IL34, ITGA4, ITGAD, ITGAL, ITGAX, KAZALD1, LAG3, LILRA2, LILRA4, LILRA5, LILRA6, LILRB1, LILRB2, LILRB3, LILRB5, LINGO3, LMAN1L, LRRC25, LY9, MADCAM1, MMP25, MPEG1, NCR3, NETO2, NTN4, OTOA, PCDH17, PCSK6, PDCD1LG2, PF4, PF4V1, PRF1, PTCRA, ROBO4, SCARF1, SELL, SEMA3D, SEMA7A, SIGLEC10, SIGLEC11, SIGLEC12, SIGLEC14, SIGLEC7, SIGLEC9, SIT1, SLAMF6, STAB2, TAC1, TLR10, TLR8, VCAM1, VNN2, XCL1, XCL2

Column: NIHMS1523310-supplement-4.xlsx-Sheet1-Unnamed_94
Caption: used to define the set of SP genes associated with each tissue (STAR Methods; **Table S4**)
Genes (126): ADAM8, ADGRE1, ADGRE2, ADGRE3, AOAH, ART4, BTLA, CCL14, CCL4, CCL5, CCR7, CD160, CD163L1, CD19, CD1C, CD200R1, CD22, CD244, CD247, CD300A, CD300LF, CD33, CD48, CD5L, CD7, CD79A, CD79B, CD8A, CDH4, CEACAM4, CETP, CFP, CHODL, CLEC3B, CR1, CR2, CRHBP, CRIPTO, CTSW, CXCL1, CXCL13, CXCL6, DNASE1L3, DPEP2, EPHA8, EVI2B, FCGR3B, FCMR, FCRL1, FCRL2, FCRL3, FCRL5, FCRL6, FCRLA, FLT3, FRZB, FZD8, GDF3, GNLY, GRIN3B, GZMH, GZMM, HLA-DOA, HLA-DOB, HYAL1, IGSF21, IGSF6, IL10RA, IL18BP, IL24, IL2RB, IL34, ITGA4, ITGAD, ITGAL, ITGAX, KAZALD1, LAG3, LILRA2, LILRA4, LILRA5, LILRA6, LILRB1, LILRB2, LILRB3, LILRB5, LINGO3, LMAN1L, LRRC25, LY9, MADCAM1, MMP25, MPEG1, NCR3, NETO2, NTN4, OTOA, PCDH17, PCSK6, PDCD1LG2, PF4, PF4V1, PRF1, PTCRA, ROBO4, SCARF1, SELL, SEMA3D, SEMA7A, SIGLEC10, SIGLEC11, SIGLEC12, SIGLEC14, SIGLEC5, SIGLEC7, SIGLEC9, SIT1, SLAMF6, STAB2, TAC1, TLR10, TLR8, VCAM1, VNN2, XCL1, XCL2

Column: NIHMS1523310-supplement-4.xlsx-Sheet1-Unnamed_96
Caption: used to define the set of SP genes associated with each tissue (STAR Methods; **Table S4**)
Genes (42): AGR2, AMTN, BPIFB1, C6orf58, CA9, CBLIF, CFC1, CHIA, COL2A1, CTSE, CXCL17, ERN2, GHRL, GIPR, GKN1, GKN2, IGFALS, IHH, LIPF, LIPH, MIA, MUC1, MUC5AC, MUC6, MUCL3, NPW, NTS, PGA3, PGA5, PGC, PLA2G10, PRSS22, PSAPL1, PSCA, SHH, SOSTDC1, SST, TFF1, TFF2, TMED6, VSIG1, VSIG2

Column: NIHMS1523310-supplement-4.xlsx-Sheet1-Unnamed_97
Caption: used to define the set of SP genes associated with each tissue (STAR Methods; **Table S4**)
Genes (41): AGR2, AMTN, BPIFB1, C6orf58, CA9, CFC1, CHIA, COL2A1, CTSE, CXCL17, ERN2, GHRL, GIPR, GKN1, GKN2, IGFALS, IHH, LIPF, LIPH, MIA, MUC1, MUC5AC, MUC6, MUCL3, NPW, NTS, PGA3, PGA5, PGC, PLA2G10, PRSS22, PSAPL1, PSCA, SHH, SOSTDC1, SST, TFF1, TFF2, TMED6, VSIG1, VSIG2

Column: NIHMS1523310-supplement-4.xlsx-Sheet1-Unnamed_99; NIHMS1523310-supplement-4.xlsx-Sheet1-Unnamed_100
Caption: used to define the set of SP genes associated with each tissue (STAR Methods; **Table S4**)
Genes (171): ACE2, ACP4, ACR, ACRBP, ACRV1, ADAM2, ADAM21, ADAM32, ALK, AMH, ANTXRL, AOC2, ART3, ART5, C18orf54, C19orf18, C1QL4, C1orf56, C2orf66, C5orf46, CALCR, CATSPERD, CATSPERE, CATSPERG, CBLN1, CD300LG, CDNF, CELSR3, CHODL, CHRNB4, CILP2, CLEC18A, CLEC18B, CLEC18C, CLGN, COL11A2, COL9A3, CPA5, CRB1, CRISP2, CSMD1, CTSV, DCC, DEFB124, DHH, DKK4, DKKL1, DPEP3, EPHA10, EPHA6, EPHA8, EPHB1, EPPIN, ERFE, EYS, FAM209B, FREY1, GABRG3, GABRR1, GDF9, GLB1L, GLIPR1L1, GLT1D1, GP6, GPC2, GPC5, GPR37, GRID2, GUCY2D, HAVCR1, HHIPL2, IGDCC3, IGLL1, IGLON5, IGSF1, IGSF11, IL13RA2, IL23R, IL31RA, IL4I1, ILDR2, INHA, INHBB, INSL3, INSRR, ISLR2, ITPRIPL1, IZUMO1, IZUMO4, KLHL11, LAMA1, LHB, LHCGR, LRP8, LRRC37A, LRRC37A2, LRRC37A3, LRRC3B, LRRC52, LRRN3, LY6K, LYG1, LYG2, MDGA2, MFAP3L, MMP28, NECTIN3, NODAL, NPIPB15, NPTX2, NUP210L, OBP2B, OTOA, OTOG, OVCH1, PCDHA1, PCDHA7, PCDHB3, PCSK4, PDILT, PENK, PKDREJ, POMC, PRND, PROK1, PROK2, PRSS21, PRSS48, PRSS51, PTPRQ, PXDNL, REG3G, RNF148, RTBDN, SCRG1, SDK2, SEL1L2, SEMA7A, SERPINA5, SHBG, SIRPD, SLAMF9, SNORC, SPACA4, SPACA6, SPATA6, SPESP1, SPMIP8, STRC, TAFA3, TAS1R1, TEX101, TIMD4, TMEM130, TMEM132E, TMEM210, TMEM89, TPBGL, TSPEAR, UGT3A2, ULBP1, ULBP3, UMODL1, USH2A, VSIG1, VWA3A, VWA5B1, WFDC3, WNT8B, ZPBP, ZPLD1

Column: NIHMS1523310-supplement-4.xlsx-Sheet1-Unnamed_102
Caption: used to define the set of SP genes associated with each tissue (STAR Methods; **Table S4**)
Genes (73): ADM2, ALKAL1, ANOS1, BMP7, BMP8A, BMP8B, C16orf89, C1QL4, CALCA, CALCB, CD24, CDH16, CDON, CNTN5, CNTN6, COL4A3, COL9A3, DUOX1, DUOX2, ECRG4, ENTREP1, ERFE, ESM1, FBN3, FNDC1, FRAS1, FREM2, GFRA2, GFRA4, GPR83, GRIN2C, GRP, HHIPL2, HLA-DMB, IGFBPL1, ISM1, ITGB3, IYD, LGI3, LIPG, LRIG3, LRP1B, LRP2, LRP8, LRRN3, MMP15, NPNT, NTRK2, OTOS, OVCH1, PGF, PKHD1L1, PLA2R1, PRSS16, PRTG, RTN4RL2, SCUBE3, SEMA3D, SHISA2, SLC39A10, SORCS1, SPRING1, SSC4D, TFF3, TG, TMEM178B, TNFRSF11B, TPO, TSHR, ULBP3, UNC5C, VEGFC, VWDE

Column: NIHMS1523310-supplement-4.xlsx-Sheet1-Unnamed_103
Caption: used to define the set of SP genes associated with each tissue (STAR Methods; **Table S4**)
Genes (74): ADM2, ALKAL1, ANOS1, BMP7, BMP8A, BMP8B, C16orf89, C1QL4, CALCA, CALCB, CD24, CDH16, CDON, CNTN5, CNTN6, COL4A3, COL9A3, DUOX1, DUOX2, ECRG4, ENTREP1, ERFE, ESM1, FBN3, FNDC1, FRAS1, FREM2, GFRA2, GFRA4, GPR83, GRIN2C, GRP, HHIPL2, HLA-DMB, IGFBPL1, ISM1, ITGB3, IYD, LGI3, LIPG, LOC102724197, LRIG3, LRP1B, LRP2, LRP8, LRRN3, MMP15, NPNT, NTRK2, OTOS, OVCH1, PGF, PKHD1L1, PLA2R1, PRSS16, PRTG, RTN4RL2, SCUBE3, SEMA3D, SHISA2, SLC39A10, SORCS1, SPRING1, SSC4D, TFF3, TG, TMEM178B, TNFRSF11B, TPO, TSHR, ULBP3, UNC5C, VEGFC, VWDE

Column: NIHMS1523310-supplement-4.xlsx-Sheet1-Unnamed_105; NIHMS1523310-supplement-4.xlsx-Sheet1-Unnamed_106
Caption: used to define the set of SP genes associated with each tissue (STAR Methods; **Table S4**)
Genes (66): ACP7, ADGRG5, AMTN, BTLA, CCL18, CCL19, CCL20, CCL22, CCR7, CD180, CD19, CD1C, CD22, CD27, CD3D, CD3E, CD3G, CD48, CD79A, CD79B, CD80, COL19A1, CR2, CXCL13, DEFB4A, FCAMR, FCMR, FCRL1, FCRL2, FCRL3, FCRL4, FCRL5, FCRLA, FCRLB, FDCSP, HEPHL1, HLA-DOB, HTR3A, ICOS, IGLL5, IL21R, IL22RA2, IL23A, IL2RG, KLK6, LILRA4, LY9, LYPD2, NCR3, PI3, PLA2G2D, PLA2G2F, RNASE7, SELL, SERPINA9, SERPINB2, SIRPG, SIT1, SLAMF1, SLAMF6, SPINK5, SPINK7, TLR10, TNFRSF9, VPREB3, VSIG8

Column: NIHMS1523310-supplement-4.xlsx-Sheet1-Unnamed_108; NIHMS1523310-supplement-4.xlsx-Sheet1-Unnamed_109
Caption: used to define the set of SP genes associated with each tissue (STAR Methods; **Table S4**)
Genes (21): ADGRF1, BMP3, CHI3L1, CHRDL2, CLEC3A, CTHRC1, HLA-DOB, IL9R, LILRB3, MMP12, MMP13, PLA2G2F, PSCA, SFRP2, SHH, SLITRK6, UGT1A6, UGT1A8, UPK2, UPK3A, UPK3B
